Gene lists read by software from the paper's tables and supplementary files (Rummagene). Names were converted to human gene symbols, whatever the organism studied; row order is not kept.

Genes (423): SLC11A2, SFXN1, SLC16A14, SLC25A31, SLC22A10, SLC8A2, SLC30A3, SLC1A6, SLC20A1, SLC49A3, SLC12A5, SLC25A40, SLC26A3, SLC43A2, SLC17A7, SFXN3, SLC34A2, SLC44A2, SLC22A15, SLC39A2, SLC10A1, SFXN5, SLC16A8, SLC10A4, SLC12A7, SLC23A2, SLC6A13, LETMD1, SLC12A8, SLCO1C1, SLC25A6, SLC17A3, SLC40A1, SLC22A17, SLC9A9, SLC26A7, SLC4A1, SLC44A5, SLC16A3, SLC9A5, SLC12A1, SLC6A15, SLC24A4, LETM1, SLC38A6, SLC6A14, SLC25A12, SVOPL, SLC5A6, SLC1A5, SLC12A2, TMEM165, SLC15A4, SLC1A4, SLC47A2, SLC7A13, SLC22A16, SLCO3A1, SLC6A11, SLC35A5, SLC61A1, SLC12A9, SLC19A2, SLC24A5, SLC30A8, SLC39A10, SLC4A8, MFSD2A, SLC16A2, SLC9A8, NIPAL1, SLC26A11, SLC17A8, SLC38A9, SLC6A20, RHAG, SLC26A4, SLC24A3, SLC6A9, SLC10A6, SLC44A3, SLC36A3, SLC22A5, SLC2A4, SLC16A5, SLC30A10, NIPAL2, SLC25A26, SLC25A29, SLC60A2, SLCO1B1, SLC4A3, SLC41A1, SLC39A12, SLC44A1, SLC2A1, SLC34A1, SLC22A13, SLC8B1, SLC46A2, SLC26A9, SLC27A3, SLC6A5, SLCO6A1, SLC25A36, SLC5A8, SLC52A3, SLC35E4, SLC25A51, SLC25A43, SLC10A7, SLC67A1, MTCH1, SLCO2A1, SLC6A18, SLC1A2, SLC51A, SLC16A7, SLC2A11, SLC6A17, SLC33A2, SLC35B4, SLC35D3, SLC25A35, SLC5A2, SLC34A3, SLC13A3, SLC2A2, SLC26A5, SLC13A5, NIPAL3, SLC25A22, SLC41A2, SLC5A5, SLC25A46, SLC5A9, SLC22A3, SLC22A1, SLCO2B1, UCP3, SLC26A8, SLC16A12, SLC29A1, SLC7A3, SLC39A6, SLC3A2, SLC25A28, SLC2A13, SLC6A16, SLC25A1, SLC2A7, SLC31A2, SLC25A20, SLC25A18, SLC39A7, SLC5A7, SLC16A13, SLC7A10, SV2C, SLC17A1, SLC39A5, SLC12A3, SVOP, SLC13A4, SLC51B, SLC25A42, SLC16A1, SLC38A10, MFSD2B, SLC35F6, SLC1A3, SLC20A2, SLC36A1, SLC35G1, SLC7A7, SLC6A2, NPC1, SLC4A7, SLC43A3, SLC25A5, SLC2A12, SLC35F1, SLC25A44, SLC35G4, SLC5A10, SLC22A14, SLC38A4, SLC25A37, SLC25A53, SLC22A7, SLC18A2, SLC36A4, SLC5A12, MTCH2, SLC39A14, SLC19A3, SLC6A3, SLC50A1, SLC47A1, SLC18A1, XPR1, SLC25A19, NIPAL4, SLC15A2, SLC39A1, SLC4A5, SLC35F5, SLC35E2B, SLC5A11, SLC3A1, SLC26A2, SLC15A1, FLVCR2, SLC26A6, SLC30A5, SLC25A33, SLC10A3, SLC35B2, SLC48A1, SLC7A2, NPC1L1, SLCO1A2, SLC38A1, SLC2A14, SLC25A52, SLC39A13, SLC1A7, SFXN4, SLC2A6, SV2B, NIPA1, SLC16A6, SLC35G6, SLC24A1, SLC30A7, SLC23A1, SLCO5A1, SLC25A3, SLC18B1, SLC37A1, SLC19A1, SLC33A1, SLC4A10, TUSC3, SLC6A6, SLC35E3, SV2A, SLC25A4, MPC1, SLC28A1, FLVCR1, UCP2, MPC1L, SLC7A1, SLC7A6, SLC45A3, SLC2A3, SLC35B3, SLC38A5, SLC25A16, SLC25A2, SLC11A1, SLC6A19, SLC22A9, RHCG, SLC25A25, SLC27A2, SLC25A38, SLC27A1, SLC7A11, SLC9A4, SLC22A11, SLC35A2, SLC15A3, SLC7A9, SLC30A6, SLC35G3, SLC31A1, SLC39A9, SLC16A4, SLC9A2, SLC25A30, SLC7A4, SLC25A15, SLC38A11, SLC38A8, SLC25A27, SLC38A2, SLC9B1, SLC9A3, SLC37A3, SLC4A2, MPC2, SLC25A39, SLC17A5, SLC6A7, SLC35F3, SLC36A2, SLC30A1, SPNS3, SLC35G2, SLC9A1, SLC32A1, SLC25A23, SLC35D4, SPNS1, SLC5A3, SLC4A4, SLC17A9, SLC35B1, SLC35F4, SLC7A5, SLC25A41, SLC7A14, SLC25A34, SLC35H1, SFXN2, SLC25A48, SLC25A24, SLC27A5, SLC22A24, SLC17A6, SLC46A3, SLC46A1, SLC9C1, MAGT1, SLC18A3, SLC22A4, SLC25A13, SLC35E1, SLC5A1, SLC25A17, SLC45A1, SLC12A4, SLC6A1, SLC17A4, SLC29A4, SLC8A3, SLC2A5, UCP1, SLC35D1, SLC22A2, SLC35G5, SLC25A14, SLC22A6, SLC35D2, SLC38A3, SLC35A3, SLC41A3, SPNS2, SLC52A2, SLC27A6, SLC1A1, SLC17A2, SLC43A1, SLC35F2, SLC22A8, SLC10A2, SLC6A4, SLC25A45, SLC13A2, SLC26A1, SLCO4A1, SLC35A4, SLC12A6, SLCO4C1, SLC16A11, SLC28A2, SLC30A2, SLC39A11, SLC22A31, LETM2, SLC10A5, SLC2A10, SLCO1B3, SLC5A4, SLC8A1, SLC27A4, SLC6A8, SLC24A2, SLC35C1, SLC37A4, SLC29A2, SLC30A4, SLC4A9, SLC52A1, SLC7A8, SLC25A11, RHBG, SLC9A6, SLC25A32, SLC28A3, SLC25A10, SLC13A1, SLC23A3, SLC25A21, SLC25A47, SLC60A1, SLC6A12, SLC22A23, SLC22A25, SLC22A12, SLC39A3, SLC45A2, SLC39A4, SLC2A8, SLC16A10, SLC45A4, SLC2A9, NIPA2, SLC30A9, SLC35A1, SLC44A4, SLC4A11, SLC38A7, SLC9A7, SLC9C2, SLC9B2, SLC29A3, SLC39A8, SLC16A9, SLC49A4, SLC37A2
Column: DataSheet2.xlsx-Supplementary_Table_1-Unnamed_2
Caption: Click here for additional data file

Genes (423): SLC51B, SLC39A4, SLC25A41, SLC34A2, SLC10A4, SLC38A7, SLC23A3, SLC49A4, MPC2, SLC37A3, SLC25A29, SLC38A1, SLC45A1, SLC25A16, SPNS1, SLC29A2, SLC35D4, SLC38A3, SVOP, SLC25A33, SLC5A10, SLC9A2, SLC28A2, SLC27A5, SLC4A1, SLC9A6, SLC35G1, SLC1A6, SLC22A10, NIPA2, SLC22A13, SLC5A6, SLC30A8, SLC35D2, SLC30A3, SLC16A2, SLC39A11, SLC35D1, MFSD2A, SLC24A4, SLC36A2, SLC38A11, SLC4A9, MTCH2, SFXN4, UCP2, SLC39A12, SVOPL, SLC35A1, SLC44A4, SLC35G5, SLC35A3, SLC22A17, SLC9C1, SLC25A3, SLC38A8, SLC9A7, NPC1L1, SLC4A7, SLC2A5, SLC6A11, SLC8A1, SLC16A13, SLC20A1, SLC39A6, SLC22A23, SLC25A40, SLC17A5, SLC22A8, NIPAL4, SLC22A9, SLC25A53, SLC5A8, SLC27A3, SLC47A1, SLC22A24, SLC45A2, SLC4A10, SLC26A4, SLC39A10, SLC22A12, SLC35G3, SLC5A11, SLC25A42, SLC40A1, SLC13A3, SLC15A3, SLC2A8, SLC35D3, SLC16A14, SLC52A2, SLC35F3, SLC25A2, SLC25A13, SLC25A28, SLC26A7, SLC19A3, SLC35E4, SLC25A12, SLC9A8, SLC7A13, SLC12A9, SLC26A9, SLC25A22, SLC2A10, SLC25A32, SLC8A3, SLC6A9, SLC5A3, SLC35G4, TMEM165, SLC25A11, SLC61A1, SLCO6A1, SLC25A46, SLC2A4, SLC2A9, SLC1A7, SLC37A4, SLC2A6, SLC5A7, SLC35G6, SLC6A2, SLC26A6, SLC25A6, SLC26A8, SLC2A14, SLC26A11, SLCO1B1, SLC6A12, SLC12A4, SLC19A2, SLC4A4, SLC25A39, SLC19A1, SLC49A3, SLC6A16, SLC50A1, SLC39A7, SLC1A1, SLCO2A1, SLC35B1, SLC38A10, SLC7A4, SLC25A35, SLC25A27, SLC4A3, SLCO3A1, SLC3A2, MPC1, SLC35B2, SLC25A31, SLC10A3, SLC18B1, SLC10A1, SLC6A18, SLC30A9, SLC7A8, SLC30A7, NPC1, SLC9A4, SLC25A4, SV2B, SLC25A14, SLC25A51, SLC4A2, SLC45A4, SLC29A1, SLC1A3, SLC9C2, SLC12A7, SLC35H1, SLC13A1, SLC22A11, MFSD2B, SLC34A3, SLC10A7, SLC5A4, SLC12A3, SLC23A1, SLC25A34, SFXN5, MPC1L, SLC4A11, SLC2A11, SLC35F6, SLC30A6, SLC26A1, SLC18A3, SLC25A43, SLC48A1, SLC35F1, SLC5A5, SLC9A5, NIPAL1, SLC39A2, SLC6A8, SLC46A3, SLC5A12, SLC9A9, SLC39A5, SLC16A6, SLC6A7, SLC5A1, SLC2A1, SLC52A3, SLC25A19, SLC25A30, SLC46A1, SLC30A4, SLC22A3, SLC9A1, SLC18A1, SLC11A2, SLC35A4, SLC25A36, SLC43A3, SLC6A19, SLC6A5, SLC35B3, SLC22A2, SLC9B2, SLC26A3, SLC22A7, SLC26A5, SLC7A9, SLC35C1, SLC3A1, SLC24A3, SLC38A9, SLC13A2, SLC17A6, SLC16A11, SLC27A6, SLC36A3, SLC39A1, SLC25A21, SLC10A2, SLC33A1, SLC15A4, SLC7A3, SLC22A14, SPNS2, SLC22A1, SLC22A4, SLC10A5, SLC31A1, SLC18A2, SLC10A6, SLCO1B3, SLC22A15, SLC25A26, NIPA1, SLC17A9, SLC25A38, SLC39A9, SLC25A15, SLC27A1, SLC16A3, SLC6A13, SLC17A4, SLC35A5, SLC16A10, SLCO4C1, SFXN2, SLC7A6, SLC22A16, SLC14A1, SLC17A7, SLC7A10, SLC8A2, SLC39A3, SV2A, SLC29A4, SLC28A1, SLC17A8, SFXN3, SLC7A7, UCP1, SLC34A1, SLC2A2, SLC15A2, SLC35B4, SLC5A9, SLC44A1, SLC35A2, SLC26A2, SLC12A2, LETM1, SLC12A5, SLC7A2, SLC41A3, SLC2A13, SLC25A24, SLC25A48, SLC9A3, SLC30A5, SLC35E3, SLC37A2, SLC25A45, FLVCR1, MTCH1, SLC13A4, SPNS3, SLC6A1, SLC25A18, SLC32A1, SLC16A5, SLC51A, SLC30A1, SLC12A8, SLC24A1, SLC28A3, SLC1A5, SLC43A2, SLC16A12, SLC23A2, SLC43A1, SLC35F2, SLC30A10, SLC17A2, SLC16A9, SLC16A8, SLC44A2, SLC39A13, SLC47A2, SLC7A5, SFXN1, SLCO5A1, SLC25A17, SLC4A5, SLC36A1, SLC7A1, SLC7A14, SLC36A4, SLC14A2, SLC38A6, SLC46A2, SLC11A1, LETMD1, SLC67A1, ANKH, SLC35F4, SLC44A3, SLC52A1, SLC22A31, SLC45A3, SLC4A8, SLC25A44, SLC5A2, SLC25A23, SLC75A1, SLC35G2, SLC37A1, SLC30A2, FLVCR2, SLC6A14, SLC1A4, SLC17A1, SLC27A4, SLC16A7, SLC6A17, TUSC3, SLC39A8, SLC16A4, SLC2A12, SLC22A25, SLC12A1, SLC38A2, SLC6A6, SLC25A47, SLC33A2, SLC7A11, SLC25A10, SLC25A37, SLC29A3, SLC2A3, SLC12A6, SLC35E2B, SLC6A3, XPR1, SLCO4A1, SLC25A5, SLC35F5, SLC20A2, SLC44A5, LETM2, SLC24A2, SLC17A3, SLC1A2, SLC25A25, SLC35E1, SLC31A2, NIPAL2, SLC15A1, SLC22A6, SLC13A5, SLC6A4, SLC41A2, SV2C, SLC6A15, UCP3, MAGT1, SLC41A1, SLCO1C1, SLC25A1, SLC8B1, SLC39A14, SLC38A4, SLC24A5, SLCO1A2, SLC60A1, SLC25A52, SLCO2B1, SLC6A20, SLC22A5, SLC16A1, SLC25A20, SLC38A5, SLC27A2, SLC9B1, NIPAL3, SLC2A7
Column: DataSheet2.xlsx-Supplementary_Table_1-Unnamed_3; DataSheet2.xlsx-Supplementary_Table_1-Unnamed_4; DataSheet2.xlsx-Supplementary_Table_1-Unnamed_5
Caption: Click here for additional data file

Genes (224): NIPAL3, MPC2, SLC29A2, SLC25A52, SLC24A4, MPC1L, SLC22A15, SLC22A14, SLC12A6, SLC27A4, SLC2A11, SLC5A10, SLC35C1, SLC39A9, SLC10A1, SLC9A7, SLC17A2, SLC44A5, SLC9A4, LETMD1, SLC35D1, SLC24A2, SFXN2, SLC35F6, SLC36A2, SLC31A2, SLC5A5, MAGT1, NIPAL1, SLC16A11, SLCO1C1, SFXN4, SLC2A4, SLCO2B1, SLC8A2, SLC7A6, SLC9A3, SLC23A3, SFXN1, SLC2A3, SLC2A6, SLC32A1, SLC38A5, SLC2A7, SLC16A2, SLC17A9, SLC5A4, SLC8A1, MFSD2B, SLC38A8, NPC1L1, SLC4A5, SLC2A13, SLC15A1, SLC27A3, SLC5A8, SLC4A1, ANKH, SLC27A2, SLC12A2, SVOP, SLC24A3, LAT2, SLC22A12, SLCO2A1, SLC61A1, SLC28A2, SLC12A4, SLC60A2, SLC35A2, SLC36A4, APC2, SLC17A8, SLC8B1, SLC2A12, SLC38A3, MTCH2, SLC45A1, SLC2A14, SLC17A1, SLC12A5, SLC9A5, SLC22A7, SLC22A25, SLC1A7, SLC17A7, SLC23A1, SLC5A12, SLC44A3, SVOPL, SLC22A8, SLC44A4, SLC20A1, SLC7A3, XPR1, SLC9A8, SLC28A3, SLC17A5, SLC35D4, SLC2A2, SLC7A13, SLC28A1, CDC27, SLC15A2, SLC22A17, SLC25A26, SLC35B2, SLC12A1, NIPAL2, SLC18A1, SLC38A1, SLC8A3, SLC22A4, SLC15A3, SLC38A7, SLC29A3, SLC12A3, LETM1, SLC5A2, SLC4A4, SLC4A10, SLC4A8, SLC17A3, SLC41A1, SLC27A6, SV2A, MPC1, SLC27A5, SLC15A4, SLC2A1, SV2B, SLC49A3, SLC5A9, SLC4A3, SLC16A14, SPNS1, MFSD2A, SLC29A1, SLC2A5, SLC22A13, SLC22A9, SLC23A2, SLC22A5, SLC44A1, NPC1, SLCO1B3, SLC49A4, SLC9B2, SV2C, SLC35H1, SLC75A1, SLC4A11, SLC39A11, SLC45A2, TMEM165, SLC16A13, SLC10A4, SLC19A2, SLC7A4, SLC46A2, SLC12A7, SPNS2, SLC22A10, SLC24A1, SLC5A6, SLC25A29, SLCO1A2, SLC10A2, SLC46A1, SLC16A12, SLC1A6, SLC5A1, SLC38A4, SLC60A1, SLC9A6, SLC17A6, SLC35B4, SLC35D3, SLC11A1, SLC5A3, SLC29A4, SLC36A3, SLC16A9, SLC35B3, SLC35D2, SLC16A7, SLC9A9, NIPA1, SLC9A1, SLC38A2, SLC48A1, LETM2, SPNS3, FLVCR2, SLCO1B1, SLC9A2, SLC10A7, NIPA2, SFXN5, SLC27A1, SLC38A6, SLC18B1, SLC22A16, SFXN3, FLVCR1, SLC13A3, SLC12A8, SLC5A7, SLC45A3, SLC45A4, SLC26A9, SLC7A11, SLC18A2, SLC9B1, SLC25A51, NIPAL4, SLC19A3, TUSC3, SLC43A2, MTCH1, SLC44A2, SLC24A5, SLC33A2, SLC25A53
Column: DataSheet2.xlsx-Supplementary_Table_1-Unnamed_6
Caption: Click here for additional data file

Genes (422): SLC7A14, SLC12A5, SLC6A19, SLC37A1, SV2C, SLC30A7, SLC6A15, SLC16A13, SLC13A2, SLC30A4, SLC27A3, SLC2A5, SLC7A10, SLC9A5, SFXN1, SLC10A7, SLC22A14, SLC48A1, SLC24A5, SLC28A2, SLC7A3, SLC26A11, SLC22A24, SLC25A15, SLC20A1, SLC43A2, SLC1A2, SFXN3, SLC34A1, SLC19A2, SLC51A, SLC44A2, SLC8A2, SLC22A16, FLVCR1, SLC12A6, SLC38A7, SLC2A7, SLC18B1, SLC7A2, SLC50A1, SLC5A10, TUSC3, SLCO1B3, SLC25A21, SLC22A31, SLC7A8, SLC37A4, SLC44A3, SLC12A9, SLC6A14, SLC35F6, SLC22A8, SLC9A4, SLC13A5, SLC10A4, SLC35F4, SLC35B1, SLC26A8, SLC35E2B, SLC29A3, SLC25A19, SLC12A1, SLC23A1, SLC22A13, SLC11A2, SLC7A9, SLC4A4, SLC6A8, SLC39A10, SLC35E3, SLC47A2, SLC29A1, SLC25A12, SLC26A7, SLC29A4, MPC1L, SLC25A53, SLC30A5, SLC16A3, SLC22A2, SLC39A12, SLC25A23, SLC25A44, SLC5A7, SLC35B3, SLC26A5, SLC5A12, SLC24A2, SLC9A8, SLC25A24, SLC20A2, UCP1, SLC7A5, SLC6A11, SLC18A3, SLC43A3, SLC22A1, SLC25A26, SLC24A1, SLC1A6, SLC25A2, SLC15A3, SLC17A4, SLC36A4, SV2A, SLCO2B1, SLC37A3, SLC18A1, SLC27A2, SLC12A8, SLC4A9, SLC6A4, SLC16A5, SLC27A4, SLC16A2, SLC4A7, SLC5A11, SLC6A2, SLC19A3, SLC9C1, SLC22A10, SLC27A1, SLC25A36, SLC38A3, LETM2, SFXN5, SLC25A45, SLC17A8, SLC1A4, SLC25A41, NIPAL3, SLC16A9, SLC46A3, XPR1, SLC2A10, SLC2A12, SLC5A3, SLC4A11, NIPAL4, SLC29A2, SLC38A6, SLC39A8, NPC1L1, SLC25A28, SLC22A6, SLC4A3, SLC30A8, SLC1A7, SLC40A1, SLC35A4, SLC30A9, SLC43A1, SLC46A2, SLC25A51, SLC31A2, SLC33A2, SLC35A2, SLC32A1, SLC9A1, SLC35G1, SLC25A22, SLC25A35, SLC16A14, SLC5A8, SFXN2, SLC37A2, SLC67A1, SLC44A1, SLC52A1, SLC39A5, SLC7A6, SLC6A17, SLC25A39, SLC2A1, SPNS2, SLC25A48, SLC9B1, SLC35G6, LETMD1, SLC35E4, SLC22A7, SLC5A9, SLC25A47, SLC46A1, SLC16A4, SLC17A2, SLC35F5, SLC17A3, SLC52A2, SLC9A9, SLC25A18, SLC24A3, SLC38A1, SPNS3, SLC2A8, SLC7A13, MTCH1, SLC15A4, SV2B, SLC2A6, SLC27A5, SLC24A4, SLC16A11, SLC12A2, SLC30A3, NIPA2, SLCO1A2, SLC45A1, SLC8B1, SLC35H1, RHBG, SLC22A4, SLC25A37, SLCO1B1, SLC30A2, SLC19A1, SLC30A6, SLC25A10, SLC25A13, SLC9B2, SLC39A9, SLC5A2, SLC7A7, SLC6A13, SLC25A38, SLC25A11, SLC23A3, SLC27A6, SLC25A16, SLC22A12, FLVCR2, SLC22A23, SLC38A2, SLC35F3, SLC6A1, SLC25A14, SLC47A1, SLC12A4, SLC2A9, SLC10A1, SLC28A1, SLC6A12, SLC17A9, SLC35G3, SLC35D1, SLC44A5, SLC2A13, SLC15A2, SLC25A17, SLC16A12, RHAG, SLC35A5, SLC60A1, SLC25A42, SLCO2A1, SLCO6A1, SLC38A9, SLC6A3, SLC25A1, MPC2, SLC9A6, SLC26A3, SLC35F2, SLC2A11, SLC13A1, SLC45A3, SLC7A11, SLC39A13, SLC23A2, SLC49A4, SLC45A4, SLC13A3, TMEM165, SVOPL, SLC33A1, SLC5A5, SLC3A1, SLC22A5, SLCO4C1, SLC10A3, SLC17A5, SLC1A3, SLC25A43, SLC25A33, SLC6A6, SLCO3A1, SLC35A1, SLC25A31, SLC9A2, SLC35F1, SLC34A3, SLC26A6, SLC39A14, SLC39A3, SLC5A6, SLC26A9, SLC5A4, SLC6A7, SLC18A2, SLC35B2, SLC25A40, SLC16A8, SLC39A6, UCP2, SLC11A1, SLCO4A1, SLC22A3, SLC4A2, SLC35D4, SLC34A2, SLC17A1, SLC41A2, SLC35G4, SLC22A11, SLC9C2, SLC30A1, SPNS1, SLC39A2, SLC39A11, SFXN4, SLC26A1, SLC17A6, SLC5A1, SLC25A34, SLC49A3, SLC6A16, SLC38A8, SLC22A17, SLC9A7, SLC7A4, SLC17A7, SLC25A6, SLC1A5, SLC12A3, SLC41A1, SLC8A1, SLC16A10, NIPAL2, MFSD2A, SLC25A20, SLC13A4, SLC10A2, LETM1, SLC25A5, SLC7A1, SLC36A3, RHCG, SLC2A2, SLC25A3, SLC44A4, SLC2A14, SLC16A7, SLC22A15, SLC15A1, SLC28A3, SLC1A1, SVOP, SLC2A3, SLC36A2, SLC6A5, SLC26A4, SLC35A3, SLC61A1, SLC30A10, SLC45A2, SLC26A2, SLC6A9, SLC16A1, SLC10A6, SLC38A10, SLC12A7, NIPA1, SLC36A1, SLC4A5, SLC25A32, SLC41A3, SLC25A30, SLC25A46, SLC35B4, SLC4A1, SLC4A10, SLC35G5, SLC35D2, MTCH2, SLC51B, MAGT1, SLC25A25, SLC25A29, SLC35G2, SLC35C1, MPC1, MFSD2B, SLC25A52, SLC16A6, SLC38A11, SLC38A5, SLC31A1, SLC4A8, SLC35E1, SLC6A18, SLC22A25, SLCO5A1, SLC6A20, SLC39A4, SLC39A1, SLC52A3, SLC35D3, SLC25A27, UCP3, SLC39A7, SLC10A5, SLC8A3, SLC25A4, SLC3A2, NPC1, SLC9A3, SLC22A9, SLC2A4, NIPAL1, SLCO1C1, SLC38A4
Column: DataSheet2.xlsx-Supplementary_Table_2-Unnamed_1
Caption: Click here for additional data file

Genes (421): SLC26A5, SLC12A2, SLC35G5, SLC25A10, UCP3, SLC16A4, SLC25A21, SLC13A1, SLC22A14, SLC12A1, UCP2, SVOPL, SLC27A1, SFXN1, SLC25A28, SLC8A3, SLC25A27, XPR1, SLC6A7, SLC45A4, LETM2, SLC22A8, MFSD2A, SLC18A1, SLC35A3, SLC35G1, SLC6A20, SLC25A40, NPC1, SFXN2, SLC27A2, SLC38A4, SLC6A19, SLC39A9, SLC33A2, SLC9A2, SLC6A6, SLC30A6, SLC15A4, SLC10A5, SLC7A9, SLC9A8, LETMD1, SLC30A7, SLC44A3, SLC35D4, SLC25A3, SLC25A32, SLC17A5, SLC43A1, SLC13A3, SLC38A9, SLC25A15, RHCG, SLC7A5, SLC9B1, SLC8B1, SLC35D2, SLC7A13, SLCO4A1, SLC45A3, SLC9A5, SLC25A23, SLC30A1, FLVCR1, SLC37A2, SLC35F2, SLC6A9, TMEM165, SLC23A1, SLC25A37, SLC38A1, SLC25A24, SLC46A1, SLCO5A1, SLC45A2, SLC36A2, SLC7A4, SLC25A11, SLCO2B1, SLC9A7, SLC26A9, SLC1A5, SLC35B3, SLC29A3, SLC38A2, SLC6A16, SLC4A8, SLC25A19, SLC12A4, SLC28A3, SLC25A25, SLC25A14, SLC25A2, SLC25A1, SLC4A7, SLC25A29, SLC25A4, SLC35A2, SLC37A1, SLCO2A1, SLCO1B3, SPNS3, SLC32A1, SLC9C1, SLC25A43, SLC26A1, SLC39A4, SLC17A3, SLC6A15, NIPA1, SLC12A5, SLC1A1, SLC34A1, SLCO1A2, SLC5A7, SLC25A5, SLC25A34, SLC6A18, SLC2A9, SLC52A3, SLC35E2B, SLC40A1, SLC17A7, SLC4A9, SLC35G6, SLC22A7, SLC4A3, SLC22A3, SLC1A7, SLC7A7, SLC16A10, SLC17A4, SV2B, SLC16A11, SLC2A1, SLC13A5, SLC2A11, SLC44A5, SLC2A5, SLC35G2, SLC35F5, SLC25A46, SLC6A1, SLC10A1, SLC25A38, SLC23A2, SLC31A2, SLC25A41, SLC39A13, MTCH2, SLC25A51, SLC25A36, SLC10A4, SLC35A4, SLC6A14, SLC46A2, SLC36A4, SLC2A10, SLC12A6, SLC28A1, SLC44A2, SLC41A1, SLC61A1, SLC6A11, SLC2A13, SLC35C1, SLC39A11, SLC18A2, SLC10A3, SLC25A12, SLC7A2, SLC16A8, SLC2A6, SLC15A1, SLCO3A1, MPC1, SLC37A4, SLC38A3, SLC26A3, SLC10A7, SLC35D1, SPNS1, SLC34A2, SLC24A3, SLC25A44, SLC8A1, SLC50A1, SLC26A8, SLC27A3, SLC43A3, SLC26A11, SLC39A14, SLC2A14, SLC35E1, SLC38A11, SLC30A8, SLC23A3, SLC37A3, SLC31A1, SLC22A24, SLC5A1, SLC22A31, SLC44A4, SLC22A6, NIPAL2, SLC2A2, SLC17A1, SLC7A6, SLC6A8, SLC22A23, SLC9A6, SLC16A3, SLC22A2, SLC35F1, SLC19A1, SLC44A1, SLC6A17, SLC38A5, SLC5A2, SLC22A9, SLC12A9, SLC25A20, MTCH1, SLCO6A1, SLC22A12, SLC60A1, SLC5A8, SLC35B1, SLC48A1, SLC16A7, SLC5A5, SLC24A4, SLC4A10, SLC49A3, SLC26A4, SLC5A10, SLC18A3, SLC22A4, SLC38A6, SLC25A47, SLC35B2, SLC16A5, SLC22A15, SLC6A12, SLC5A4, SLC1A4, SLC38A8, SLC16A1, SLC24A1, SLC47A1, SLC24A5, SLC39A12, SLC5A12, SLC4A5, SLC18B1, SLC67A1, SLC52A1, SLC22A1, SLC20A2, MPC2, SLC16A6, SLC6A13, SLC5A11, SLC25A26, SLC45A1, LETM1, SLC16A14, SLC12A3, SLC10A2, SLC35F3, SLC11A1, SLC3A2, SLC41A2, SLC22A13, SLC22A11, SLC22A10, SLC4A2, SLC5A9, SLC38A7, SLC1A3, NIPAL3, SLC25A18, SLC41A3, SLCO4C1, SLC39A7, SLC30A9, SLC27A4, SLC25A35, SLC7A3, SLC25A52, SLC2A12, SLC43A2, SLC17A2, SLC9A4, SLC7A1, SLC35F6, SLC22A25, SLC16A2, SLC27A6, SLCO1C1, SPNS2, SLC11A2, SLC15A2, SLC25A17, SLC30A2, SLC17A9, SLC2A4, SLC25A16, SLC29A1, SLC9B2, SLC7A8, SLC2A8, SLC10A6, SLC34A3, SLCO1B1, SLC35A1, SLC35E3, SLC30A10, SLC47A2, SLC35B4, SLC35G3, SLC39A10, SLC26A2, SLC15A3, SLC25A31, SLC35H1, SLC6A2, SLC7A10, SLC30A5, SLC17A6, TUSC3, FLVCR2, SLC51B, SLC9A3, SLC2A3, SLC30A4, SLC19A2, SLC17A8, NPC1L1, SLC51A, SLC6A5, SFXN4, SLC25A22, SLC12A8, SLC39A6, SLC16A13, SFXN3, SLC46A3, SLC22A16, SLC9C2, SLC35E4, SLC2A7, SLC4A11, SLC12A7, SLC9A9, SLC22A17, SLC29A2, SLC13A2, SLC25A6, UCP1, SLC1A2, SLC9A1, SLC8A2, SLC16A9, SLC6A3, SLC29A4, SLC39A3, SLC4A4, SLC39A5, SLC25A30, SLC28A2, SLC39A8, SLC25A45, MAGT1, SLC39A2, SV2A, SLC5A6, SLC25A33, SLC7A14, SLC52A2, SLC5A3, SLC27A5, SLC26A6, SLC16A12, SLC36A3, SLC38A10, SLC22A5, SLC26A7, SLC35D3, SLC7A11, SLC1A6, SLC24A2, SLC25A42, SLC35F4, MPC1L, SLC20A1, SVOP, RHAG, SLC25A13, SLC30A3, SLC36A1, MFSD2B, SLC33A1, SLC25A48, SLC19A3, SLC25A39, SLC39A1, SLC4A1, NIPAL4, NIPAL1, SLC3A1, SLC49A4, SLC35A5, SV2C, SLC13A4, NIPA2, SLC6A4, SFXN5, SLC25A53, RHBG
Column: DataSheet2.xlsx-Supplementary_Table_3-Unnamed_1
Caption: Click here for additional data file

Paper: PMC10308049 (part 1 of 2)
